Gene lists read by software from the paper's tables and supplementary files (Rummagene). Names were converted to human gene symbols, whatever the organism studied; row order is not kept.

Genes (17): CA5A, CD207, CRNN, FAM3B, FST, GLO1, IDUA, IL6, KLK13, LY9, MMP7, PRKCQ, RET, SELP, SERPINA12, SIT1, TREM1
Column: mmc1.docx-3-Biomarker

Genes (26): ADM, ARNT, BACH1, DCN, EGLN1, GLO1, HAVCR1, HMOX1, KRT19, MMP12, MMP2, MMP3, MMP7, MMP9, PADI2, PARP1, PRDX1, PRDX3, PRDX5, SOD2, SPARC, TGFBR2, TGM2, THBS2, TIMP4, VIM
Column: mmc1.docx-5-Protein

Paper: PMC13520085
